Gene lists read by software from the paper's tables and supplementary files (Rummagene). Names were converted to human gene symbols, whatever the organism studied; row order is not kept.

Genes (7): CYBB DUOX1 GAPDH NOX1 NOX3 NOX4 NOX5
Column: 13075_2020_Article_2204.nxml--Unnamed_0
Caption: cDNA according to the manufacturer’s instructions. The primers were synthesized by Bioneer (see Table **1**)  Primers used for PCRNOX1NOX2NOX3NOX4NOX5DUOX1p22phox(CYBA)p67phox(NCF2)GAPDH

Paper: PMC7227051
